Paper: PMC12305955
Source: Rummagene, which extracts columns of genes from supplementary tables. Genes are given as human symbols even where the study used another organism, and not in the table's order.

Column: 12916_2025_4256_MOESM1_ESM.docx-0-Gene_Target
Genes (20): CTSH, HSPB1, AQP5, LYZ, SFTPC, LPCAT1, MAPK3, SFTPB, PTGS2, SFTPA1, SPHK2, VEGFA, HOXA2, NKX2-1, HOXA5, ABCA3, SFTPD, PIK3R3, AKT1, SCNN1B

Column: 12916_2025_4256_MOESM1_ESM.docx-1-Gene_Target
Genes (21): SFTPB, FOXA2, CTSH, HOXA2, AQP5, SFTPA1, VEGFA, HSPB1, SPHK2, LPCAT1, HOXA5, NKX2-1, PIK3R3, SFTPC, PTGS2, ABCA3, MAPK3, LYZ, SCNN1B, AKT1, SFTPD
